Paper: PMC5940770 (part 13 of 49)
Gene lists read by software from the paper's tables and supplementary files (Rummagene). Names were converted to human gene symbols, whatever the organism studied; row order is not kept.

Column: 41598_2018_25357_MOESM4_ESM.xlsx-Pathway_database-Unnamed_35
Caption: we queried the induced DE genes in the MSigDB database32. Nine of the top 1**5**  Supplementary table 5
Genes (883): TGFBR1 TAAR1 CDT1 DHRS4 HSD17B10 MAP2K2 CIB1 CLDN5 DES ATP6V0E1 UCHL3 PSMB9 CDH13 AKTIP IL27 POLR2H THY1 CDC14A PSMC6 EDNRB OPHN1 GPAT2 SLC13A4 CLN6 CDK5R1 ARL8B APOA1 CASP10 AVPR1B BAX LPCAT1 PIGV HMGCR ANP32E CCL4 IL4 WNK4 BAG4 RPS11 UBA52 NAPA NOTCH1 TLR6 HCRTR2 ITGA11 NPC1 PIK3C2A CXCL12 FABP4 IL5 CLN3 CXCL10 NARF XRCC4 PREP SERTAD2 RINT1 CDA COX4I1 NRAS THPO FBXL4 NFKBIL1 SIRT2 ARHGAP4 SOCS3 EXOSC4 RAD23B HDAC6 HSP90AA1 GFRA1 ATF6B KCNMB4 MAPK9 CXCL13 GXYLT2 ERO1A ARHGEF16 FGF17 TLR7 HNRNPR ITPR2 BCL2A1 ITGB1 ADCY2 NFKBIA HERPUD1 CERS5 EXOSC6 MSH3 CHIT1 NET1 EIF4G2 FAAH KIF15 CKAP5 RHOA INHBA XPC FGF23 PRKCD MGAT3 IL21 PSMD11 CACNG3 NPR1 PCSK5 RPL13 NAP1L3 SKAP2 HEY1 SLC2A11 NPAS2 IL7 ETFDH CDK5 FUT2 VAMP7 CALM2 CCL3L3 OXA1L COMP TPMT CXCL2 TRIP6 KMT5A RBPJ CCL18 GSK3A ELL PDGFRB MED21 KCNJ3 ALAS2 PAK1 KCND3 CDC16 CYP2E1 NEFL LPIN1 XRCC2 INSR HDAC5 SRC ACOT6 IRAK4 COPS5 GJD3 RASA1 TBX5 BCL2 MED22 RPL29 ERCC8 PPT1 SOD1 ARPC1A NR2F1 GHRHR LDLRAP1 AHSG ATG4B KRT19 MSH6 BET1L RFNG CCL5 DTX1 DGCR6 GNB2 INPP4B PIK3R2 DHCR7 H4C8 IFNA14 CRTAM CACNG8 ERCC5 DCTN5 H4C13 CHRNA2 CELA2B KLK5 U2AF2 MAPT SNRPD1 CNR2 FGF4 KCNQ1 H2BC17 ITPR3 MAP2K1 COL5A2 DSCAML1 SDHA KCNQ5 NCK2 TBP UNG CD28 MT-CO3 ITGA9 CARD8 POLB NLK PSMD13 ITGA1 CSF3 MED12 P2RY1 NCAN GRIN2A BDNF EID2 PROK2 PPAN H2BC13 SARS2 H2BC11 IRF1 PSMB4 PLA2G6 CLDN6 DBH CLTCL1 RER1 PIK3R4 APBB1 CPLX1 IL12A PEX2 MCM8 ANG IKBKE HLCS STAT1 SYT1 BCKDK FGF20 UGT2B4 BTK MMP20 H4C9 RGS12 RAPGEF3 DEFB127 PPARGC1A CST8 RFC1 CDK10 COL4A2 SEMA3B JMJD7-PLA2G4B MAGT1 RPS6KA2 CCNE1 ACVR2A PYY KRT1 NDUFA9 DEFB125 EGF CDKN2D KRAS GRHL1 ZMIZ2 ATF7 CCL26 CHRM1 PRKACB EXTL2 PSMB6 SRA1 PTGS1 GDI2 COX18 PAX2 F2 IKBKB ENTPD2 KAT8 KCNC3 MAPK12 UBE2V1 H3C10 ELP4 SYVN1 DBF4 GSTT2 PIK3CD CCDC88A RPL35A COX7A2L PLCH1 CROT GHR CLCN2 CHMP1A RANBP2 USP2 NELFA CDKN3 SP1 GTF2A1 RDH16 SIGIRR CLCF1 CLDN8 CAMKK2 TK2 FXYD2 ARF6 IP6K2 TERF2 HDAC4 SMAD3 SMPD4 CYP4A22 DHRS2 VAPB NRBP1 FPR1 TBCC BPTF EXOC2 NAT2 PCK1 ARIH1 PCSK9 RAD1 DHCR24 POP7 ASPRV1 DUSP12 KCNH1 SPI1 ORC6 SLC26A1 PRKAR1B CLIC4 GNAI1 COX17 PIP4K2A ARHGDIG EREG CXCL16 FADS2 CCL25 ATP6V1B2 GAS7 SGSM3 RNF217 HNRNPUL1 POM121 GRAP PSMB1 CD36 KLK7 PSMA3 H4C3 MAP3K10 TESK2 C3 BRS3 HS3ST3B1 PEX1 ASB16 COPE GAPDH PRNP TRIAP1 GTF2H2 CTSA GMPR2 OGDH CDC26 SMARCE1 RPS6KB2 ATP2B3 NEU4 POLR2J KCNN3 PIGK SOS1 CLDN22 MAP3K5 APOA5 POLD3 PRDX3 SHC1 PHGDH KCNH3 APOA4 PMPCB HAUS2 BCKDHB GNG12 MAPK13 EIF4G1 DEFB134 CLDN18 GNG4 EIF2B3 HSPA5 PITPNM1 ALOX12B ULK2 PSMC5 FOSL1 SMC3 BLZF1 NHEJ1 ITGB3BP ATP6V0D1 ARHGDIB KPTN CEBPG ARL8A ALDH1A3 GPX1 SYN3 AGPAT1 DDC MAP3K7 EPGN CHRM4 ADRA1B BCL10 CHRNA4 TGFB2 ITPKB CALR HACL1 ABCD2 HNRNPD LMNA FLT4 TNFAIP3 OGT B3GNT6 CHRNA3 RPS18 CDC27 CYP3A5 CFL1 LAMA3 TARBP2 GNRH2 ACOT1 CCNT1 HTATIP2 PPP3CB MAP3K20 BIRC5 H3C1 ATP6V1B1 PTPRB ATOX1 ADRA2B TARS2 NELFE CORO7 CALCA CCL23 PRKAR2B H4C16 ICAM4 DCC CCKBR ITGA3 ACTN1 FRS2 TAF12 RAC1 TUBGCP6 MTIF2 GLDC GTPBP4 PRDX6 SPN MAOA NF2 MAP3K9 ADORA2B DSN1 CHST13 CDKN1B IP6K3 PTEN KLC2 MRPS24 COPA IFNW1 CACNG7 PRKCB MST1R COL5A3 PANX1 IL12B CALML3 MALT1 MAP3K3 PSMD2 PSG8 PLAT SUZ12 KCNA10 SLC6A14 MYC ARHGDIA GALR3 HRAS PDIA3 MEF2C FAH C5AR1 ATP1B1 CCL2 AKT3 UGT2B11 CDC42BPA MAPKAP1 EIF4A3 SLC5A7 CEP250 MAPK8IP2 SPTBN1 CREB5 MTOR CHST5 MAPK1 FSHB EPHB2 UGT1A6 PRSS2 MYL9 TGFBR3 AMTN HS6ST1 BMF SLC6A7 JUND PIGS PLIN1 CHMP2A COPB1 SRSF3 PRKACA GALNT2 UGT1A1 CRHBP GFUS GPS2 PIK3R3 TAMM41 CENPF ARHGAP35 SLC26A3 EIF2B4 ATP7A CNN2 PRKCG CAV3 SH3GL2 MED1 MAPK14 CALCR INPP5D GRB10 SLC6A5 DR1 GADD45G B4GALT3 PSMD10 TLR9 CPSF3 MOB1B SPACA3 IRAK1 DDX17 CSTA MTR ZNF281 NDUFA1 CSNK1E SERPINI2 JAG2 SNRNP70 CUL4A PREX1 LATS1 RPL34 KIR2DL3 SMO CRK RNF11 PSMA2 PTPRR ATP6V1C1 CYTH4 SNTG2 CCL11 TRIM23 HLA-C RHOB RAPGEF1 KCNB2 CDK5RAP2 HSP90AB1 SPINK5 ATP1B3 APOBEC3G FOXF2 PIK3CG MDFI NDUFS3 FABP5 CDC42EP2 COX6B2 LEP STAT5A BSND GANAB PTPN6 LSM5 NRG4 CASP5 ARAP1 AMPD3 CACNG4 DUSP6 MCM6 HDAC10 TRAF7 PNKP KPNB1 TRDMT1 PSMB8 ATG4C PRKCA TCIRG1 KIT TLR1 VCAN BRSK2 PSMB3 CDC42BPG UPK1A CRYBA4 ROCK2 PSMD12 HTR2C CACNA1S FGFR3 NUDT21 SLC3A1 ROCK1 IRF3 DDX11 GNG13 CSNK1A1 BOC MLH1 TAS2R20 RPAIN PSMB10 CCNH PCSK6 KIF2B CLDN16 PAIP2B ELAVL4 COPB2 RASSF1 CHRND ALOX12 CDK2AP1 ADAM30 CPNE6 BACE2 PEX3 ATRX TPR DDB1 CCKAR DAZL HTR2B ELK3 SSR1 RAE1 ADAM29 HTR3A ERCC2 PDK4 NOX5 PPP1CA TXNL4A GADD45A CCR9 BNIP3L E2F3 PEDS1-UBE2V1 CTTN IGF1 PLD1 CUX1 MAP2K6 CYP2B6 LMAN1 FAS DGKK TCF7L1 NLRC3 HTR7 NLGN1 NUDT3 EPC1 CDK13 GCK CCL3 NXT1 IL4R RPL12 CHUK CACNA1F NFKB1 PPCDC LIPA MOCS2 DKK2 RAB35 SMPD3 ID4 OR10G2 SHROOM2 NDUFA13 GRB2 KCNK4 ZNF146 RANGAP1 HDLBP STARD5 DGKH OR10R2 F10 CHST3 PTPN13 CD24 EIF2AK4 PSMB5 RAD54B FDX1 HLA-DQA1 PDHB FBLN2 AKT1 BRAF KPNA3 HSPA6 PIGA SAG MAVS BLOC1S6 ITGAX CACNA1B UQCRH SCAMP2 XPA CANX GTF2H4 BAG1 COX10 BDH2 ATP5F1C KLRC3 EXOSC7 PGM1 TNFSF13 PSMD1 LPCAT3 SLC7A10 SLC35B1 TAB3 KLK8 HRH3 BTG4 BCLAF1 CCNT2 RICTOR GNAS FARP2 IFI16 MTRF1 MTMR14 CTSV GLMN AKAP3 CCR1 CHST14 DRD3 FGFR1 PFKFB4 SLC2A2 DST TOP2B CYCS CCNA1 ELL3 POLR2G MAPK3 PLK1 TOP2A UBE2C HSD17B4 NT5C2 ALDH4A1 IFNA2 CTNNA2 BPNT1 FBXO3 NUP37 GLB1 POLR3K KISS1R CHEK2 RORB BMPR2 COL4A5 ART3 BCL6 ENG ATF7IP CADM1 ATP1B2 RAF1 IL18 IRS1 NMBR RHOH RIT1 SRD5A3 TBL1X PPP1R10 CCND2 PPP3CA IL2 UQCRB VAMP2 CCL3L1 TRPC5 AQP6 NUP188 PF4 GSTA2 MYO7A TLN1 RPA3 H2BC12 SLC38A3 RFC4 ORC2 KDELR2 BNIP2 KNG1 EGFR EIF4A2 GNG2 FOXH1 SH3BP2 HSD3B2 LTA4H ARPC1B HSPA9 FGF2 SCG5 CACNB2 APOB IFNB1 MAPK8 APOE LCK CD74 GALR2

Column: 41598_2018_25357_MOESM4_ESM.xlsx-Pathway_database-Unnamed_36
Caption: we queried the induced DE genes in the MSigDB database32. Nine of the top 1**5**  Supplementary table 5
Genes (872): COPB1 EIF4H MLST8 NRAS CHMP1A CAMLG KL ATF7 CLDN7 MNAT1 SERPINA5 RAE1 H3C2 SLA PTPRC NDUFS4 TGFB1 TARS3 GNG5 HSPA1A PIK3CA NPC1 CCNE2 HTR3B EXOSC8 LTK TAF13 CHEK1 MMP23B PRSS3 RPL36 DDX25 KCNK5 KCNMB4 PRKN PSMD12 NUP43 BAK1 TBP ARHGAP5 ORC3 HMGCR GFPT2 TLR3 COX4I1 POLR1G TGFA EIF4G3 KCNN4 RANGAP1 EREG STARD6 GNB1 RECQL COX7B FGF18 CCL26 IRS1 CDK4 KIR2DL5A KATNB1 COPG1 COL5A1 DGKI HACD1 BRCA1 VEGFA TRIB3 ERCC2 CSF3R IRAK4 PSMB2 GRAP2 JUN SERTAD3 DFFA GPX1 HAO1 MAP3K3 SULT1A3 GZMA CPLX2 RNF144B LRAT GCGR NCOA3 ATG4D LMNB1 SSPN COL17A1 CYP2J2 PCSK9 RAPGEF4 MLH1 GNAI2 PGF MT-CYB GM2A ECH1 KLRB1 OR10S1 CALCB KCNH4 H4C11 IFITM1 KCNH2 GNG13 CASR MUSK NRTN UPF3B BCL2L1 PDP1 TGFBR2 ADCY3 UFD1 DMD AKAP7 PPP1R3C FBN1 CCL23 ATP5F1D CDC42BPB RPS13 HSD11B2 NRIP1 EXOSC2 ITGB3 SYNRG GLS2 HDAC3 CCT6B FUT4 ADRA1D ARF6 FABP5 PARG EIF2B2 VDAC1 CCL3 PCK2 ARAF EXOSC5 RFC5 RB1 DUSP7 PPARGC1A TNFRSF8 CAP1 CADM1 CXCL3 PSMB7 PABPC1 MAPK10 ITGB1 CYFIP1 ASNS ZAP70 CHRM5 CCL3L3 GSTZ1 IRF3 CLDN9 CLEC7A ATP2A2 TP53 KLK8 SLC6A2 TPPP B4GALT4 CCR10 PRKCQ MTIF3 PAK2 H2BC14 JAZF1 GCK PPP1R8 RAB3A SLC26A2 PRKCB APOE IKBKG ATP6V1C1 CORT HRAS MAPK1 PTPN14 PIGY CLCN3 LSM10 SPRY2 FGF22 HEXA GSTA3 ANXA11 DSCAML1 KISS1R HCLS1 H2BC12 E2F1 MED22 ADORA3 ACVR2B CXCL11 TLN1 RASGRF1 CCL27 NFAM1 PEX26 ATP7A SCAMP3 SLC17A1 H4C9 ATOX1 HSPA1B RPS6 DNAJC3 LPAR2 SC5D BNIP3 ITGA10 SMPD4 ATP6V1B2 ACTN2 UBE2D1 RPA1 IGFBP3 FOXO1 PSMB6 APOA1 ATP6V0D2 DYRK1B PIGB IRF1 SLC7A10 DSPP PDGFRL NDUFA13 PIGA CHKA DKK4 PRSS2 ARL8B CALM1 NCBP1 CHST6 AKT2 CDSN RPL35 CSK BAG4 KIF22 CACNA1A AIP DMP1 TF CCL8 LPCAT4 TPMT MAP4K1 THRAP3 KCNC4 P2RY11 TSG101 MEF2C CARD14 CALR CXCL2 PTTG1IP PIK3CG AP1G2 CDC123 PSMB5 PLCB2 NLRP12 NFKB1 CHRNE PPCS LPIN2 UXT TRAF6 RTN4 CIDEA NDUFA2 FGFR4 POU4F1 FABP7 SETDB1 PSMD13 CLDN6 NUP205 CDC42EP2 BTK MRE11 TBCD CDK5R1 FGF3 DYRK2 IL1A HEY2 MAPK7 PITPNM1 ATP7B STK36 ALAS2 MRPS28 CREB1 EIF4B FBXO22 SDHB SPTBN2 ASB17 OR10G3 OTX2 MAP3K20 TLR4 RAD50 PGR EPGN BAAT RUVBL2 CYP2C18 GALR3 ARHGEF2 ITPR1 LAMTOR5 PSMB4 HNRNPA0 HSPA8 EPAS1 TSSK6 BRCA2 CSN2 CSGALNACT1 SPINK5 TACR2 SRSF4 GADD45B TCF7L2 HSP90B1 BCL2A1 ESPL1 DLG4 PIK3R1 CLDN4 SLC3A2 ITSN1 ALOX15B NDUFAB1 UQCRC1 IL10 PRNP HNRNPDL H3C1 EIF4G2 COL4A4 HERC5 KAT6A HDAC5 KDM4A SEH1L POLD1 CDC34 F11 PIP4K2B PIK3CB HTRA2 SFN SLC2A3 CDK11A MAVS BNC1 COX11 MAP2K7 UBE2D2 TBPL1 RIT2 XRCC1 KIF2C CTSO GPM6A APOC2 PPP3CC YBX1 CALU CD9 TMOD1 POLR2K GNG2 FDPS NUDT4 ERN1 CLIC5 KCNA1 TARS1 KPNA1 NAT1 ARHGDIA THBS3 PRKACB ITPR3 CCR2 TLR7 MTHFD2 DIS3 KATNA1 CCL1 ATG7 AVPR2 ARHGEF11 FANCL DDB2 ALDH4A1 CDK13 TERF2IP PSMD10 AQP7 SLC2A12 CACNA1E ANGPTL3 LIG4 THY1 GRIN2B RIT1 INPP5D ITGA6 PSMA3 PRICKLE1 SPHK1 F2R IRF4 RAP1GAP DCTN1 POLR2I PUM1 SNRPA TLR9 NLRC4 COL5A3 PSMD11 HSD17B7 CLTA PTK2B CYLC2 KCNC1 COLEC12 POLR2H PPOX SLC6A5 MDM2 SRC MAP3K12 ALDH3A2 PPIH BMP2 IL21 RPS6KA3 EPHB3 RBX1 ATRN ELK3 ERN2 BHMT IFNG CYP3A7 BID GIP TRIM23 PTPA CDC27 ULK3 CASP2 PDPK1 ABCD3 FUT1 KCNJ4 GADD45G CREBBP GRB2 SEL1L ALDH5A1 RPL13A BCL3 CCND3 HUS1 NAGLU ITGA5 FOXC2 ENTPD3 MMRN1 ATF7IP POLG2 CDK7 RAD1 GSK3A CLDN19 CYP2F1 CHST4 BDH2 TSC1 HMGB1 IL5RA DAG1 CDK1 VAMP8 BBC3 TPI1 BET1 DAZ1 RAD17 SHB NR1D1 LCLAT1 CASP6 E2F4 FDXR IKBKE ECD LRPAP1 KRT1 YWHAH CADM3 NT5C3A PSMD3 NAP1L4 MAPK3 KCNE1 KCNS1 CHRM2 PSMB10 FGFR2 CIAO3 STAT5B GTF2A1L CRH ITGAD AKTIP COPE IL4I1 PIK3R3 DERL1 CDK5R2 ELMO1 RACGAP1 PLG PSTPIP1 FGF5 APOA5 SCIN GALNT6 CPAP KCNQ2 DRAP1 L3MBTL4 DCTN6 ATP6V1C2 IL12B IL4 UGT1A10 IFNA16 RNH1 UGT2B15 ARHGEF17 OGDHL LRP2 INTS11 CIT COX4I2 SMURF1 KLRC4 H2BC13 ARPC2 CS H2AC18 IDH1 NECAP1 DGKQ EP300 SNRPD2 NR2E3 DSTN PSMC6 FGFR1 HNRNPU LCK PI4KB NOTCH2 H4C4 MCM7 SSRP1 SLC6A6 SMAD4 KLK7 ITGA2 IFNLR1 UGT1A7 COL6A1 TRPC6 BUB1 PDPN STX1B PIGO PSMB9 HLA-DPA1 IL2 PLD1 CALM3 BCLAF1 CCL4 CACNA1G PIGS CEP290 CTF1 PSG9 PLAT ALPK3 CDC16 CRIPTO KPNA4 FADS1 RPA4 EXOSC7 BABAM2 BCL2 FECH HACD3 TYMS MALT1 TGFBRAP1 GMPS CLDN3 MED23 TBL1XR1 LCAT ARPC4 CLASP1 F11R SLC7A11 DBP NEFM SHC1 BCAR1 MDGA1 FSHR CUL5 NRCAM TAS2R3 MAP1A ATG4C CHRNA3 ACOT12 BRAF PGM2 LAT SPG7 DEFB135 PLTP UBE2V2 ATG12 GNB3 ESR2 GABBR1 LIMA1 HSPD1 CXCL14 MAP2K1 IRAK2 IL5 KIF20B CHMP2B IRF2 ITGB2 ATP2A1 SOS1 CCN2 CSNK1D ECHS1 BOK CHRNA4 EIF2B5 MUTYH RAF1 PROC HDAC7 CD27 ITGA2B GAP43 LTA4H STS B3GNT7 TPX2 CACNG4 CCL2 GNG3 MAPK8IP3 PAK1 CLDN17 TLR8 PFKL ACOT8 CLN6 CRHR1 ADRA2C TGFBI GHRH MSH6 UBE2C APOC3 OXA1L DRD4 PLD2 CACNG8 CDK2 ROPN1B FBXO7 DHRS4L2 CACNB3 CBLB CHST2 CD24 PIK3R5 LARGE1 CACNG5 HDAC11 CDC42BPA RPS4X ENO1 INHA HDAC8 PEX10 GMNN CCND1 RAB11FIP5 PIGT IKBKB GABRA1 SEMA4F FGD1 SLC6A15 NOD1 MAP2K2 POLRMT ZNF345 CD4 MED10 ATP1B2 DHRS4 HS3ST5 CRYBB1 ARAP1 RANBP2 COX6B2 TRDMT1 COPA DDX19B PRKCI STIP1 JAG2 CD276 GNRHR PPAT MFN2 LAMA4 VCL KCNA2 PSMD1 USP39 AGPAT2 ARIH2 PRKACG COPB2 PRMT7 USP4 ANG PRKCE MAOB CCL16 HUWE1 TPST1 PSMC1 FOXH1 UPF1 CCL5 CENPF ELP1 ZW10 BPTF SAMM50 SKP1 CES1 CHST15 DCSTAMP RFC2 MGAT4A HLA-DQA2 EIF2B4 FASLG NMUR1 CHUK CDC20 FARS2 MED13 CERS6 SVIL IFNA21 SATB1 KRT2 PSMA1 SLC3A1 MDFI H3-3B SLC9A6 LAX1 CDK19 CALML5 QRFP POLD4 MAPK14 PEDS1-UBE2V1 MAP3K11 WWP1 CDC42 NRP1 HDAC6 RHOT1 TGM3 PSMD14 H3C11 DLGAP5 CHRNA6 NGEF MYO5B CELA3A PPP3CB GFRA2 MYH9 GAB1 RPS6KB2 SLC35B1 EXOC3 RNF139 ADAM8 PF4 ATP1B3 ANXA1 XPC PRKAR2A JMY NOCT TAAR2 GMIP CCKBR CDKN3 AUH RAD51 CCL13 C3AR1 BLVRA CCL19 PSMA4 CTNNA3 STIM1 MAPK8 BCOR KDELR3 CCL7 IL27 PNMT DEFB126 NFKBIB RPS27A

Column: 41598_2018_25357_MOESM4_ESM.xlsx-Pathway_database-Unnamed_37
Caption: we queried the induced DE genes in the MSigDB database32. Nine of the top 1**5**  Supplementary table 5
Genes (838): ESRRG GZMB EXOC4 CRTAM CACNA1H VWF POFUT3 POLR2J TINAG CDC42BPB PHF5A ARHGDIA IFNA4 CAMLG TLR8 CDC45 HSD3B1 LPGAT1 UBB CASP4 SLC7A5 DBNL BATF3 PHLPP1 HS6ST2 SART1 ATP2A2 TPST2 CDC20 KCND3 SUFU BABAM2 CCL3L3 PDP2 BAX PPARA NME1 KCNE2 ARHGDIB IDH1 VTI1A PSMA4 CEP41 ATP6V1C1 NDUFA2 LCLAT1 ITGA2B EIF4H PSMD11 DEAF1 SLC2A4 ACOT2 PDIA5 CCNH HBB KPNA2 HLA-DQB1 TDO2 MC2R CTSS GALNT7 PIK3R2 HRAS FADS2 BMP6 POU6F1 DYNLL1 LIMK1 NCOA6 COPB2 CDK1 GABRA2 MAGI1 QPRT EPC1 HMGCR MAP3K7 ABCD4 MCM3AP GSK3B MED14 CENPF F12 BNIPL EPS15 CDK2AP1 AP3S1 PTH PIK3CA TNS1 ZFYVE9 LYN ZBTB16 VARS1 UGT1A8 ITGB3 PSMD14 CHMP3 SLC6A18 SLA2 IL21 FOXO1 PFKM CORO1C SNW1 IFNA17 PAIP1 LTC4S RPL14 EXOSC8 BCL2L10 KCNIP2 SNRPA1 USP5 NOTCH4 GLUD1 RHOT1 JAK2 NRP1 ISY1 ATP2A1 TAT GSTA4 PYY RABGAP1 SPTAN1 ITGB2 THY1 PRIM1 RPS27A EBP PPP1R3D NAGA FZD1 NEU4 CDK11B CLTA PIGC NFKBIE SPTBN4 NNT TRAPPC4 CALCRL DEFB136 SSR3 IRAG2 PRKAR1A GML MAPK1 SETDB2 KRT10 ACTN3 SULT1A4 ARTN MAP3K1 BAK1 FOXG1 APOL3 IRF3 KATNB1 PGM3 H3C12 MMP24 TSC1 IL3 RPL13 ARHGEF12 RAB5C KCNK6 PIP4K2C ATP1B3 IRF2 MKKS PAK2 MAP3K12 ARPC5 HNRNPUL1 ACVRL1 PLD3 HEXA KNTC1 CLCA1 KLHDC3 PKIA PEX12 EIF2B5 CCL27 ATP8B1 MDGA2 ADAM9 TTK GIPR TBPL2 DDX23 CLTC PSMD12 BRSK2 D2HGDH CD209 GNAO1 ATP7A ADRA2A ALG3 RLN1 KCNQ2 KIR3DL1 PSMC1 TRPC7 GDF9 PSMD2 PICK1 HYAL4 CEP290 ARAP3 MAVS IRS2 AQP9 RTN4RL1 CHST3 FPGS CD9 GPI NDUFB6 MAP2K2 MAP4K2 TNNC1 SYT1 ATP2C1 PTPRD JUNB PDHA1 BDKRB1 GPX1 INHBA PSMD13 SMN1 CHN2 MAPK3 NAGS ITGA11 CCL4 UBE2D3 COX5A RAPGEF2 GNG2 H4C12 DOC2A TAF4 CDK7 LAMB1 CACNG8 CANX PSMB8 MYH2 PPP1R10 ENO1 BRPF3 CALM2 CREBL2 PEX3 H2AB1 INPP5E MDFIC MSH2 CCL17 PKN1 PIGZ MDM2 PRKACG SHC1 ECI1 CACNB4 KRAS CCRL2 RAD17 ITGA8 CCL3 NFKBIA TNIP2 HS6ST1 PSMA5 RANBP2 OXSM ARL8A PSMD4 COPB1 APLNR RAD51AP1 PIK3R5 SLC3A2 MYC CEBPG THEM4 HDAC6 SPINT1 CDC42EP2 ECE2 PLD2 CTNNA3 TAS2R31 CDA AXL SPHK2 PRNP TRPC1 HDAC7 GIT1 CTNNB1 UBE2N TOLLIP CXCL12 CHEK2 KPNA5 DSC2 ZNF146 HDAC2 CHST7 TGS1 ERCC3 CCND1 B3GNT8 EDN1 HEXB NSD3 GFRA4 CCR2 ASB2 NAT2 BCL2L1 APOA2 TLR5 CHRM5 CYP2C19 IRF7 SLC17A2 BMP10 EPHB4 ATG4D E2F2 CRHR2 CASP3 LCAT COL6A2 FAF1 GHSR CYP46A1 POMGNT1 CDC23 CD24 BNIP3L STS SLC6A9 PIK3R1 ITGAL COX15 DAGLA CX3CL1 ITGAV RPL10 PSMB2 KIF13B STAB2 APBB1 HEYL UBE2D2 KCNA3 MRPS35 ARPC3 S1PR2 ADRA1A STAT5A IVNS1ABP DNTT RAF1 CLDN8 IRF5 POLR2I RBM8A SLC6A5 CPSF6 BLZF1 PNLIP ALS2 DVL1 RNF217 CBS BCKDK HDAC8 CARD8 IRS1 SLC6A6 RPS7 ATP6V1D RPA2 CD44 SERGEF MOAP1 SMAD5 TAAR5 DLST RAD1 E2F1 GNG4 COPE AVEN UQCRC2 ALDH3B1 KRT1 PSMA2 CUL3 CIRSR KCNH3 MCM8 FOXO3 PSEN1 ETNK1 SRSF5 BARD1 CD5L MYO5A TGM2 SSBP1 SOS1 HCRTR2 MAPRE1 PSMB3 RB1 CSNK1E RND3 NLRP3 RPL36A HEXIM1 RPL37 SLC26A3 HERC1 DERL2 ITGAE FGF4 IL12A CCL5 RHOT2 CDK2 KCNA1 RPS6KA1 ATP1A1 ART1 PPP3CC CLIP1 CCS PSMC2 WWP2 GC IL1B NT5E CXCL3 LPIN3 ATG7 CHRNA7 PRG3 CALCA PARD3 CSNK1D CXCL5 BRCA1 DLC1 PTPN12 COX7B2 LSM1 CAMK1 ESPL1 DHRS9 BOLL CCL4L1 PIP5K1A FGF6 CREBBP FXYD1 CIB1 COL4A6 ALG1 TRDMT1 AKT3 DCTN2 PSMB7 ANGPTL4 RUSC1 UNC13B P2RY2 ATG3 COX4I2 SMURF2 PRKACA TFRC BNIP3 EXOSC3 RPA1 CHST5 PRSS1 NFE2 CDK5RAP1 CHUK TARS2 GTF2B RPS6KA6 TBCE CD28 FOXO4 TAPBP BNC1 FXN ILF2 PTK7 IL4 RASA1 SLC25A12 RAD9A PSMB5 AP1S1 CGREF1 ATP6V1H LAT2 CDC42EP5 CALU IKBKG CLDN18 DRD5 CD40 HAO2 DFFB USP1 CCL2 TNFSF13 DGCR6 DSP ECHS1 SMAD3 PIK3R6 EXOSC6 IDH3B TLR4 PTPN18 SULT1E1 SLC9A6 PROC EREG GTF2H1 DGKK MIB2 H3C3 HELLS SLC7A2 TAB2 PAIP2 PLG RAPGEF5 RECQL4 IKBKB MED12 FABP6 GHRL CAP2 CRISP1 DNM1 GTF2H3 SUMF1 CCL13 SEC22A PSMD1 FGF19 LIPC BLVRA CTDNEP1 CALML6 ADCY4 FBXW2 TPD52 CHAT AZU1 SPACA3 IFNL1 CLK1 SUMO1 MALT1 FCN1 E2F5 IL6 CHST2 PAK1 PKLR KCNQ3 AGPAT3 CRB3 F2 RETSAT PIGT XPO7 YWHAB ALDH6A1 APOE PTHLH SYK CCL14 MAPK11 IMMT FGFR3 AKAP3 CUL1 KRT31 RTKN UBE2C CHRNA4 PRKAR2B CLN3 EGF GHRH H3C2 GNG7 CACNA1B PREP SCD TP53 PYCARD NDUFS7 RIT2 LCK SLC2A13 CDC42BPG AMT RPS6KA5 SUPT16H PIGS APOC3 GRM2 CDK8 ACOT9 MED26 GNG10 DDIT3 CELA3B PSMD10 GABBR2 KCNQ1 NRM ADRB1 HBEGF PDPK1 C5AR1 PIGU PPIG H2BC15 TRAT1 EIF4G3 RFC3 SRC MED24 TGFB1 PRKCG CEL UGT2B17 LSM11 KALRN ARFRP1 MCAT TGFBR3 LRPPRC ROBO4 HTRA2 CCR3 NMUR2 COPG1 PRMT8 CLCN4 FEN1 RASGRF2 GADD45G PF4 ANGPTL3 CDK6 PTPRC IL10 CHRNA6 NOTCH3 PRKCB PLIN3 KLRG1 ERCC2 EIF4G2 ECPAS RASSF9 MDM4 ADGRV1 CBLC BAG3 KCNC2 HSPA1B ROBO1 BUB1 KIF1C CLDN4 NONO RHOA CRH POLR2L PLCD1 NDUFA3 SDHC H4C5 SETMAR FGD2 TGFB2 DBH DBF4 CHMP1A CLDN7 INHA ATF7IP DES SLC43A1 NOS1 NUP210 SH3BP5 CCL11 MAP1LC3A DCTN3 CLDN2 CCNE1 MTOR KAT8 PRKCD OR10T2 NOD2 ATP7B VWC2 KCNS3 DUSP8 CSGALNACT2 ENTPD4 FUT5 MAP3K2 COL5A2 HLA-DPB1 CYP2J2 MAPK9 CORO1A SET CRYBB2 OPN1SW BET1L DMC1 MIA3 PPP2R5C UBE3C CALR ATP5F1E OR10G4 CDKN2D IL20 TFAM BUB1B NFAM1 NUDT5 NR3C1 GRB2 CAMP KCNJ5 MAPK7 BCL3 IL6R NUP50 ITPR2 PTAFR MLF1 EIF5 COPG2 BRD7 POLE CLEC4M FBXO2 FDXR BEST1 GNG3 AKAP9 HSD17B2 PDGFA GMPPA B4GALT5 ITGA4 H4C11 CASP7 BCCIP NGF CYCS ARHGEF10L CCL7 SHH KAT6A ARHGEF18 H2BC13 GNB2 UGT1A3 UTRN DEFB127 CDC16 IVD FGF23 ORC4 TNIP1 FBXO7 EXOSC9 MAPK8 H2BC14 CACNA1C DEK BPIFA1 CXCL16 HSD17B11 C5 IKBKE HNRNPA1 DAZL MAP4K1 PSMB6 TLK1 NFE2L1 OCRL IRAK1 CAMKK2 H2AC19 RNF7 MGAT4B LMAN1 RELA CHRM3 CHRNA1 NDUFA13 COL6A1 SKP2 MAP1B

Column: 41598_2018_25357_MOESM4_ESM.xlsx-Pathway_database-Unnamed_38
Caption: we queried the induced DE genes in the MSigDB database32. Nine of the top 1**5**  Supplementary table 5
Genes (837): NNMT IFNA2 EHHADH MAPK3 NUDT21 GLYAT CD3G CREG1 CNR1 IRF6 WWOX GSK3A CIB1 CARD8 HDAC8 TLK2 CSNK1E KCNQ3 GABRA3 DSPP GTF2F1 CAMK2A KRT5 CHRM4 CASP8 CD14 PREP H2BC17 PRIM2 CLDN8 ELMO1 RPA2 GLUD2 ST3GAL3 CLDN5 MS4A2 ATP2A3 SCNN1A PAK2 LBP PSMA5 RBMS1 NEDD1 SH2B2 NSD3 MCHR1 CCR4 CYP2R1 NUP54 EXOSC7 E2F6 CACNA1C CARD10 LSM2 EPC1 SYVN1 FOXL2 VTI1B MCL1 RND3 BOLL IMP3 SHC1 PPP2CB FOXP2 CIT PICALM BAG1 SLC6A9 SNRPB DYRK2 IL9 ITGB3 PNPLA3 PIK3R3 SLC7A10 MDFI AKAP7 BPTF JAKMIP1 CCL7 METAP1 RPL15 NLRC3 WHRN ITGA9 P3H4 HEXIM1 ARR3 BMP2 BARD1 TRAF2 UNC5A EIF4G3 KGD4 KRT13 ECE2 KISS1R DRD1 TREH CD81 RHOT2 RPL10A BRD8 ADRA1B B4GALT6 CSDE1 FUT2 TOP2A KNG1 KIF20B ARPC4 CCL14 CFD TCP1 ATP7A CDK2AP1 SLC37A4 KCNC3 CDC20 RPS6KA3 FABP7 GBGT1 GRB2 NDUFS3 PRPF18 MAPRE1 CFL1 ATP2C1 SLC6A6 LRP8 NRAS ASB1 RICTOR BCL6 ATP7B CTCF TRAF6 ISG20 DKC1 RACGAP1 COX5B ARL8B COX7C KRT1 HLA-DRA RPL38 UGT1A4 PPT1 ITGB1 NDUFS1 PSMD2 PIKFYVE PRKAR1B HELLS CCL5 HSD17B14 UBE2E1 ARHGEF11 NPC2 ATP6V0A4 STUB1 ABCG1 ARSB GRM3 H2AB2 LAMB2 ITGA7 CALM3 KCNIP3 H3C3 COL6A2 KIT ARF6 MAOB DLAT LGALS13 IKBKG CAV1 RRAGA DBT KCNF1 CYP2C8 SNRPD3 FGD4 PEX13 F13A1 PPP3CA SNX9 CCDC88A UGT2B28 PSEN2 TUBA1A TGFBR3 CXCL6 KCNQ2 LIMK2 RPL36AL CHST9 CACNA1I PSMD5 SMAD7 SSR3 ROBO2 VAV1 CDK7 GCNT1 SDHD ATG7 SMAD4 ARHGDIB PABPC4 LINGO1 PIGU MED30 ADGRB1 MAPK1 KIF15 CLASP1 GCKR PRKCG CDK2 CDK9 BAK1 CDK11A COX5A RBBP4 FOXC2 LPIN1 BMP7 ATOH1 VANGL2 CDC6 FGF5 SLC43A1 KRT10 PDHA2 MDM2 USH2A KL PSMD12 H4C12 SCTR NPBWR1 PMM1 GNAQ BAX FGF16 ARG1 PLD3 HSPA2 ERF LATS1 IL2 GLI2 CHRNA10 SENP2 EXOSC9 ARHGEF2 TBX3 OLA1 HIF1A CLCA2 H4C13 CXCL2 PBX1 CLK2 ENTPD5 PLA2G10 LDB1 NFKBIB EPS8 DNM2 MAP4K3 HS6ST3 PTHLH LLGL1 PRKX CHRNA7 NUDT4 RB1 SLC6A19 CLDN20 CDK4 SULT2B1 MAD1L1 CRHBP PSMB7 UGT1A9 KIF11 PAK3 GML PSMA6 DUOX1 TUBG1 HSPA1L HEXIM2 NAGLU ITPR3 UBE2N RUVBL1 ADAM17 SPTLC1 PZP PAIP2 CHMP4A KCNA4 PIP5K1A CCNE2 BNIP3 GNG3 UBE2A EIF5 CDH13 DIABLO CCL4L2 NT5M HLA-DQA1 IRAK2 DEFB4A IL7 GTF2H4 MAP2 PIGT SETMAR MSH6 VARS2 BSG PRKCA FCGR1A PIK3R2 ITGA3 MBL2 DERL3 DLG4 DNAJC1 IDH2 TGFB3 NOTCH4 ATP6AP2 CDC26 CDH23 PTPRE NFKB1 PSMB3 ARHGEF16 OR10G7 ROR1 FXYD3 FOXO3 ATR SLC6A7 TSC1 ALX1 KPNA6 ITGA2 BCKDK TAC1 IL36RN RPS14 PLCG1 RFK ATP1A2 KAT2A DMPK ADRB2 FBP1 IRF3 CDC42BPG CARD9 MAGOH MET SLC25A1 FCN2 TRIAP1 CORO1C CDK5RAP3 LRPPRC CALCA APBB2 CES2 VWF BMPR1A TAX1BP3 RPS19 CCL28 INS FPGS ACOT4 MAP3K11 NUP107 PTTG1IP COPG1 CCR3 INHBB NGFR CRY1 DDX25 VARS1 PEX6 CD4 NPHP3 DGKQ MIA2 MMP28 H2BC14 CLDN9 TRPC3 ANKH MED25 PLCE1 TAAR6 ATP8B1 APTX PGD RAB35 KCNK7 PPP2CA DMD DEDD USP9X KRT18 CIDEA SLC17A3 H2AC20 ROCK1 MAPK14 KYAT1 GAD1 DCTN3 UGCG FOXO4 FLNA COPE ZNF675 CHKA PSEN1 GHRHR PSMB9 EN1 F2R FBXL4 RRAS RPS6KA2 PSMD11 KCNE1 MYO6 LPCAT1 EDN2 APOL3 PRKCE CD276 IL27 MECP2 HIP1 PRSS2 MED17 LSP1 AKTIP OR10V1 UBA52 ARHGDIG RFC2 GLDC ARAP1 WNT1 UST PRKCH HDAC3 HNRNPA2B1 HDAC7 ERCC2 TRIB3 KCNJ1 TNF TNFRSF1A COPG2 NFATC1 CCL15 NRP2 SRSF6 SLC7A4 KCNQ4 USP6 SMN2 CHST4 UQCRH CCL13 PSMB6 COL5A1 AKR1C1 TLR6 COL6A1 TH YBX3 RFC4 RERE DAGLB PIK3CA AP2S1 NFAT5 H2BC9 H2BC15 C5AR1 CCL11 NAA15 H4C1 RERG ATP6V1E1 IGF1 SLC2A2 HSPG2 CALM1 ATXN1 FAM153A SELENOS SST GNG8 CHST3 BTG1 BMP4 CASP3 PLG CXCL10 IFI44 CDKL5 CLTC HBD ZAP70 HK1 CSNK1G2 PRKAR1A ARPP19 ITGAM CDC42 ADAP1 SFTPD CABP1 EEA1 COX18 HMGB2 EPO MED14 COPB2 CD164 MAPK8 POLR2J FZD10 GLP1R CGRRF1 TNNC2 EIF5B ADRA2B LALBA KCNA10 ATP2A2 RTN4RL2 CALY RASA1 CCL4 PAIP2B LIPF POLR2K CCL8 GGN P2RY4 NF1 ASB3 RAD50 PKM MERTK RRBP1 DUSP16 CYCS B3GNT9 NR4A1 HBEGF TOLLIP RAB14 IDH3G RAPGEF6 SLC25A13 CBX4 APH1A CREB1 ATP2A1 SOS1 IPO7 CUL2 FGF3 UBE2D2 ITGA4 DBF4 ALDH7A1 RAD9A MYC VCL CLIC5 CAP1 RPL13A PIK3CB PITPNM3 BRAF BRCA1 NUP214 MAPK9 SERPINE1 IRAK1 UBE2V1 BSND ERCC3 CCKAR MEP1B TFDP1 HMGCS1 SIAH1 CDC23 KIR3DL2 MIB2 ESRRG H4C6 CIRSR KPNA3 PSMD14 CXCL13 STAT5A SOCS1 CALU TAF4B RAC1 CANX PRSS3 LRAT DES GATA4 FUT6 PPARD TLR9 CLCNKA PSMD3 SNAP25 GNG4 YWHAB KRTCAP2 GMPPB PTPN13 CEP57 GLTP RPA3 COL6A3 FBXO4 PIK3C2A COPZ1 TPH1 GNG11 IL6ST IL12B MAP2K1 NFS1 NOS1 STS NUAK2 PRF1 S100A7 CHST6 TFB2M ECI2 MTA2 PDPR GYS1 BCAS2 DOCK1 RNPS1 KCNJ6 APP COXFA4 MGAT5 FAM174C SUPT4H1 CCT8L2 CXCL5 MAP1LC3B RAF1 SGMS1 DNMT1 HEXB EPHB6 FPR1 MCCC1 INPP5K IRF7 PARD6B CHPF NDUFA6 STAT3 PSMB8 MUC12 ADCY5 PROS1 KCNH4 ACVR1 IFNA5 PROC NFYC APOF CHRNA5 MAP3K5 HMGCL LYN MMRN1 MINK1 ART3 GNG5 AGO1 CDKN1A FGF7 BCL2L11 RHAG CLTCL1 SLC7A8 UBE4B DDX11 KIRREL3 CXCL1 CHD1 USP11 PIGF NDUFS8 ORC1 GSR PSMD10 SKAP1 FRS2 HSD3B1 INHBA LAX1 PTPN2 BCL2 CTNND1 TIPIN CHRNB2 SPINT2 ANGPTL4 CDC42EP2 CASR KAT8 MSH3 DVL2 CCND2 MTCH1 PPARGC1A IL6R POLE2 PNLIPRP2 CD80 MIER1 SLC26A4 CYP4A11 CALCRL STAT5B PSMC3 RUNX1 CLDN19 UBE2D3 PSMA3 FBXO5 GTSE1 SART1 CCL20 HRAS ADCY3 PFKP CYP39A1 ALDH3B2 DEFB128 DSG2 TMEM8B JUN EDNRA GSTA5 UGT2B4 REV1 SMARCAD1 CLOCK E2F3 BTRC CCL23 TP63 SH3D19 TCHP BDKRB2 MNAT1 CD24 LAT2 GALR1 THBS1 ACOX3 CGN PKIG DAZ1 SUMF2 AGPAT4 PYDC1 DDX43 MAP3K7 SEC22B OPN4 ASNS ALMS1 CRYBB3 TAS2R38 PER1 PRKACB H3C4 PSMC2 RIPK2 CCL19 DLG1 PAK1 PML BTD ORC5 BCL2L10 STK24 EGFL7 EXOC5 PSMD13 ATP5PB FGF2 GNB3 ALG12 PSPN RGCC CPAP PSMB4 BIRC5 HSD3B2

Column: 41598_2018_25357_MOESM4_ESM.xlsx-Pathway_database-Unnamed_39
Caption: we queried the induced DE genes in the MSigDB database32. Nine of the top 1**5**  Supplementary table 5
Genes (838): RIPPLY1 TMSB4Y CDK6 BCS1L MAPK3 SLC7A11 NUMB CLASP1 RFC5 CFLAR KCNK1 IFNA17 ADCY6 TAAR8 DUOX2 PROC CLDN2 FAU PLA2G12A LAMA1 IGSF5 PRIM1 PSMD14 MED26 PTGES3 GABRA4 CHRNA2 REXO2 GNG3 CAPN9 BBC3 F13B CHKB H2BC15 NEDD1 CD74 PSMA4 DNA2 HSPG2 FOXH1 H3C1 DGKA KIF20B PKN1 PPT1 SYVN1 PNPLA8 FUT7 PSEN1 STC1 CBY1 CDK9 PIGU TSC2 DVL3 GLI2 C1QA EDA CCL21 H2BC17 LATS1 PMM2 ERAP2 CYP4B1 ALAS2 FOXD3 ARHGEF17 GALR2 COL6A3 HBE1 MAP1LC3C KIF11 APC SLC7A10 KRAS CCDC88A SEH1L CBX4 COL7A1 AURKA CHRNA1 RBBP8 GYS2 UGT2A1 CCL19 CALCA RTN4 ADRA1D KRR1 PSMA6 PRKCB GNG4 KAT2B UHRF2 MAP4 CDK4 DMBT1 CFTR CPEB1 CKLF TP53 SCG2 SLC25A4 E4F1 OPLAH COPG2 SLC6A7 AKAP9 MAPK9 GCNT3 PPP2R2A DYRK1A ITGA4 FZR1 ERCC6L CD63 RASAL1 NAGPA ASB11 CHST4 CAMKK2 APEX1 FADS2 BMP6 PBX3 CACNA1C SLC7A9 RPA4 PIP4K2A MAP1S NLRP3 JAM2 MYC KRIT1 SOS1 BMPR1B LAT2 UBE2V2 KYAT3 CXCL9 JAK2 RFC2 ETS2 BTRC PSMD2 SCARA3 MDFIC TLR7 PPP1R1B MED21 PSMD4 CHRNA6 DMTN CALML3 PRKACG YKT6 DMP1 IMP4 UGCG SEC22C PIK3CB FADD GRM4 RANBP2 CRISP3 TATDN2 SOCS2 NTRK1 LCK KRT13 H2BC21 CEACAM8 CDKN1C LPCAT1 MUC2 CCL3L3 TLK1 UBA52 SLIT1 H2AC18 PTPRF CCL5 TSSK4 PTPN21 HNRNPA3 ELANE CACNA1D INSR ENO1 BCKDK CXCL3 QTGAL UBP1 NEK2 NMBR SLC7A5 SH3GL2 NFKBIE IRF4 H2AX SPTLC2 NAA16 SUV39H1 PIK3CD GNB4 F2RL2 CHSY1 CRYGA LIN7A MCL1 GNG7 MAPT KRT14 ALS2 MEIS2 NDUFS2 PRKCD IFI6 TUBA1A PML GADD45B TAS2R39 PSMC1 COX8A RPA3 MIER1 RAB21 RRAGA CRTC1 RLN2 CSH2 PLCG2 EXTL3 RELA BTK NME2 ATP5MC1 SGMS2 PPP1CA PAK4 ZYX KCNQ3 COX5B CDX2 CCR4 COMMD7 RPA1 FGD5 ARHGEF2 UBE2D3 GATB KCNA2 ATRX GSK3B ITGAE KCNJ9 ARHGAP4 PPARG CHRM5 KLRC1 CLDN9 CASP9 LAT MAP4K4 ERCC5 COPZ1 GAD2 GOT1 PDC NDUFV1 GPAA1 IL4 CCL7 FEV BRCA2 GLI1 STAT5B KDSR CASP7 ECPAS ZWINT PABPC1 BCL2L11 PER2 COPE ENPP2 DOCK2 CYP4A11 KRT6B IRF7 CAV2 PDGFA PSMD6 PSMA7 UGGT1 EREG WWTR1 IL6ST SKI EBI3 CXCL6 BTG4 ROBO2 PIK3R3 CEBPG KCNIP2 HYAL1 PPP2CB CLDN6 CIRSR RPL39 CALM2 PIP5K1C TAB1 USP7 CYP2C9 ETF1 EPOR CPD CXCL5 LPCAT2 CDC42EP5 PSMB5 MMP1 RHO CHPF2 LGALS3BP NAE1 NCR1 NOL8 COPG1 HIRIP3 ABCG2 PIF1 CHRNA7 HSPA8 CHST7 FBXW11 BLOC1S2 CD276 CSGALNACT1 CLK1 EIF5A RAB11A ATP6V1E2 SMPD1 GNGT1 MXI1 SAT1 IGF1 LAYN PAK2 ASF1A YAP1 SLC6A8 RRAGB CACNA1S RPS6KA3 AMIGO1 SLC30A3 MUTYH PRKAR1B CBLB DNAH9 DMC1 NPBWR2 CYP4A22 SPO11 CHRM1 CCR2 LSM3 RUVBL2 NF1 PSMB9 CNR2 CCNA1 STX16 FUT4 PRKCG NBN BRF1 CCNH CDKL1 DSC1 BNIP3 INHBC MET ITGB2 DSP YWHAH ITGB1 TPR CXCL10 CSNK2A1 RAF1 ATP6V1B1 JAG1 UBE2H FGF20 IMPDH1 PRPF18 GNG5 CCL13 KCNQ5 LBP TACR1 FES CDC7 EIF4H PAX2 TJP1 UBE2E1 H3C6 PIGG DNAJA3 CDC20 CAP2 RHCG SERTAD2 PROK2 ATP2B1 STUB1 PRKAR2A OXER1 CDKN2A BMPR1A SET ST3GAL6 H3C4 GNAS ZNF675 KCNJ10 SPP2 CDC25A HEXIM2 FYN TUBGCP3 C1QBP BAG4 ITGB1BP2 CLCNKB NLGN1 LAP3 HSD3B2 HLA-DRB1 ACOT6 DR1 NRTN MMP3 CPT1A GTF2F2 BIRC5 MCCC2 GPX2 AQP9 HPGD ATP2A3 KCNC4 ARAP1 UNC5B ASB4 KIF15 ECD ALG2 CDKN1B AP3S1 CAMK2A POLR2L IRAK3 SKAP2 KPNB1 PPP3CB ANKRD7 SKP1 CYP2S1 ST8SIA2 DYNC1H1 HMGCS2 COL5A2 BCL10 EGF TUBA1B GSTK1 KCNMB1 SHC1 EHHADH PSMD3 SH2D2A ARHGEF3 UTP4 CREB1 FGD1 SIAH1 TRPC4 CD81 AFDN NLRC4 LYN HLA-DQA2 CXCL8 GNPNAT1 HMGN1 NUP133 PAIP2B CCL1 DAZL CHD2 TIMM17A COL16A1 IFNL1 H4C13 CTSA NOS2 MAPK1 CALR CCL15 MAP2K2 C1GALT1 PEX7 ADRB3 NDUFA9 ADCY7 SLC17A4 ITGB7 CDS1 CCDC88C LSM2 CTTNBP2NL CRK SLC26A6 DOC2A PSEN2 PDHB ELN RBM14 TRAF6 SLC2A3 LPIN2 ROR2 AKR1C4 RPAIN SNCAIP ASMT TSC1 MAP3K6 CNKSR1 RFC3 HDAC4 ACP6 HSD17B4 CREBBP MARK4 CCR5 JAG2 PSMD13 CDK7 POLR1C SUPT5H IL20 SNUPN LMX1B RAPGEFL1 PEX14 KCNG2 LAMC1 CALCB CXCR2 KCNA5 CFI TNNI1 EXOSC8 ATP1A3 MAPK14 CCL2 ADGRG2 MUL1 ARID1A THBS2 MSH5 MPDU1 IL2 DEFB129 ARPC1A PNPLA4 P2RY6 MAPKAPK2 UGT1A5 KLF12 GTF3C2 NNT RAE1 MAP2K7 DLX2 FBP2 ENTPD6 PRSS3 UGT1A1 EID1 FARS2 HMGB1 PSMB8 ARF6 CCND3 DICER1 IL1A TNF CARTPT ATP8B1 TGFB1 ADAP2 CYCS PLCH1 ATG12 SOD1 EIF3A PPOX GMFB MAD2L1 BRCC3 OXSR1 APOL2 ADGRB2 OCRL PLA1A PSMD11 HSD17B6 USP12 ITGAX TPH2 TTK ATP2A2 ARPC5 KL LAMP2 PIK3CG YWHAE MTHFD1 RPL14 ACVR1B NUP35 CDK11B CUL3 NAP1L1 CDC25B OR10G8 ALDH5A1 SOS2 NOS1 FRS3 CCR1 STEAP2 CHEK1 KLB COG2 CCL3 TGFBR1 APLNR FKBP9 PGAM1 CDC42 RPL22 EIF2S3 ATXN1 ARHGDIG HDAC8 CDC42EP2 CEP63 GIPR EEF1E1 ERCC3 GUK1 ADRA2C COX6A1 NRAS CACNA1A SNRPB2 FGF8 SIRPG CHST5 PRSS1 S100B NFATC1 BRCA1 IFNA21 MAP2K1 CHRNB3 IL7R PSMC3 PIK3R1 ARRB1 SGMS1 CDC23 SRSF7 ASPH PROS1 GCLC SLC6A20 FYB1 UGT2B4 TNFRSF8 IL12A PRPF3 SERP1 BCLAF1 PSMB4 FEN1 SOCS3 SCNN1B GATA4 H2AB3 DDX19B H4C2 ATF7IP COL6A2 DRD2 ANK1 MED15 BACE2 MC2R LIPG PSMB7 TAF5 CRISP1 BCL2L2 PTPA GNPAT TRAF2 ATP7B ARPP19 CDK11A CLDN22 FBXO22 INS SLC15A1 GLP2R ORAI1 CD28 SERPINE1 EDN3 CIDEA FZD2 HSPA2 DEFB4B MNAT1 PDIA2 SNRPE NFKBIA SHMT1 WARS1 SYK DNAJC1 TYR OR10W1 EXOC6 METAP1D CARD8 CCKAR MGAT5B SMURF1 KTN1 CXCL12 PRKCQ EDN1 NFATC2 PIP5K1B ERBB2 VARS2 NUP62 CNTN1 ISG20 KIRREL3 PF4 ALDH8A1 NDUFA5 PSMC4 PTPN14 GLRA1 DOP1A RAD9A UBE2B CLK3 KCNE2 CLCA4 PIK3R5 CHMP4B INHA ORC2 WNT10A H4C8 HDAC1 BEX3 PSMD12 PLOD1 MMRN1 SNRPB BPTF AGPAT5 ITGA2B LAX1 BAX CDA STAT5A SHTN1 PIK3C2A EMD ISG15 TECR HRAS SDHA CXCL16 IFNA6 ARHGAP35 FGF6 RPS15 DNM1L CHRNB2 BABAM2 NUDT2 CEP250 TPO RASA2 TRPV5 MUC13 HK2 CAMK2B MED4 E2F1 BEST1 NDUFAB1 FXYD2 DLD RPL37 IRAK1BP1 ADAM2 FGF4 DMD TOMM20 POLR2K
